Paper: PMC11565640 (part 2 of 3)
Source: Rummagene, which extracts columns of genes from supplementary tables. Genes are given as human symbols even where the study used another organism, and not in the table's order.

Column: jf4c06867_si_001.xlsx-ICP2_DEGs-down-2949
Genes (2102): AAAS, AAGAB, AAR2, AATF, ABAT, ABCA7, ABCB10, ABCB5, ABCC4, ABCF2, ABHD12B, ABHD8, ABLIM1, ABRACL, ACAT1, ACAT2, ACCSL, ACKR4, ACLY, ACOT11, ACOT6, ACOT8, ACOX3, ACSF2, ACSL4, ACSL5, ACTA2, ACTB, ACTG1, ACTG2, ACTL6A, ACTR6, ACY1, ADA, ADAM12, ADAM8, ADAMTS1, ADAMTS10, ADAMTS14, ADAMTS9, ADAR, ADCK1, ADCY2, ADCY3, ADGRA1, ADGRG7, ADHFE1, ADI1, ADK, ADM2, ADPRS, ADRA2B, AFG2A, AGBL2, AGMAT, AGPAT5, AHSA1, AIFM2, AIMP2, AK5, AKAP19, AKAP5, AKR1A1, ALDH1L2, ALDH3B1, ALDH4A1, ALG10, ALG14, ALG3, ALKBH1, ALKBH4, ALKBH8, ALPK1, ALPK2, ALX4, ALYREF, AMACR, AMER3, AMIGO3, AMT, AMZ2, ANAPC16, ANAPC5, ANGPTL6, ANK1, ANKLE1, ANKRD16, ANKRD2, ANKRD22, ANKRD39, ANKRD40, ANKRD9, ANP32B, ANXA8L1, AP5M1, APC2, APCDD1L, APEX1, APOO, AQP11, AQP12A, AQP8, ARFGEF3, ARHGAP27, ARHGAP33, ARHGAP39, ARHGAP40, ARHGDIA, ARHGEF1, ARL11, ARL16, ARL2, ARMC10, ARMC2, ARMC3, ARMC7, ARPC1B, ARPC5L, ARRDC2, ARVCF, AS3MT, ASB9, ASCC3, ASCL4, ASF1A, ASPA, ASTE1, ASTN2, ATAD3B, ATOH8, ATP10B, ATP13A5, ATP5F1B, ATP5IF1, ATP5MC1, ATP5MC3, ATP5MF, ATP5MG, ATP7B, ATP8A2, ATP8B3, ATP9A, ATXN10, AVPI1, B3GALNT1, B3GALT9, B3GNT4, B4GALNT3, B4GALNT4, B4GALT4, BAAT, BABAM2, BAK1, BANP, BBLN, BBOX1, BCAN, BCAR3, BCAS1, BCCIP, BCL2L14, BCL2L15, BCL7B, BCO2, BDKRB2, BDNF, BEND4, BGLAP, BGN, BHLHA15, BHLHE22, BICDL1, BIRC5, BIRC7, BLACAT1, BLM, BLMH, BLOC1S1, BMPER, BMS1, BOK, BOP1, BORCS7, BRAT1, BRCC3, BRF1, BRF2, BRICD5, BRINP1, BRIX1, BRPF3, BTBD8, BTK, BUD23, BYSL, C10orf71, C10orf90, C12orf43, C14orf132, C15orf61, C15orf62, C1QBP, C1QL4, C1QTNF12, C1orf53, C22orf39, C3orf70, C5orf63, C7orf25, C8G, C9orf40, CA6, CABCOCO1, CABLES1, CABP2, CACNA1D, CALHM2, CAMK1, CAMK1G, CAMKMT, CAP2, CAPG, CAPN1, CAPN11, CAPN14, CAPN8, CAPN9, CAPZA1, CARD9, CARHSP1, CARMIL2, CARNMT1, CASKIN2, CASP1, CASP2, CASTOR1, CAVIN4, CBARP, CBR4, CBX5, CBY1, CCDC137, CCDC142, CCDC171, CCDC178, CCDC51, CCDC59, CCDC61, CCDC9, CCDC92, CCDC97, CCL4, CCN4, CCN5, CCNB1, CCND3, CCNE1, CCNE2, CCNG1, CCNI2, CCS, CCT2, CCT3, CCT4, CCT5, CCT7, CCT8, CD14, CD276, CD2BP2, CD320, CD34, CD40, CD7, CD74, CDC25A, CDC37, CDC37L1, CDC6, CDC7, CDCA3, CDCA7, CDCA7L, CDH11, CDH12, CDH20, CDH6, CDIN1, CDK1, CDK10, CDK18, CDK2, CDK2AP2, CDK5RAP3, CDKN1A, CDKN2B, CDKN3, CDT1, CDYL2, CEBPB, CELA3B, CELF3, CELSR1, CELSR3, CEMIP2, CENPA, CENPH, CENPK, CENPO, CENPP, CENPS, CENPW, CENPX, CEP112, CEP15, CEP20, CEP250, CEP63, CERS6, CFAP100, CFAP45, CFAP54, CFAP69, CFD, CFDP1, CHADL, CHAF1A, CHCHD1, CHCHD10, CHCHD5, CHEK1, CHN1, CHRAC1, CHRM3, CHRNA1, CHRNA2, CHRNA6, CHRNA7, CHRNB3, CHST12, CHST2, CHST4, CHTF8, CIAO1, CIART, CIB2, CIMAP3, CIMIP4, CIMIP5, CIP2A, CKS1B, CLBA1, CLCNKB, CLDN1, CLDN11, CLEC3A, CLIC3, CLIP4, CLN5, CLNS1A, CLP1, CLSPN, CMAS, CMBL, CMKLR2, CMPK2, CMTM7, CNGA2, CNIH1, CNN2, CNTN3, CNTN4, CNTN5, COA8, COBLL1, COL10A1, COL12A1, COL24A1, COL7A1, COL9A3, COLEC10, COLGALT1, COMMD3, COMT, COMTD1, COPS5, COQ2, CORO1C, CORO2B, COX14, COX16, COX18, COX8A, COXFA4, CPAP, CPLANE2, CPLX1, CPLX3, CPNE9, CPSF1, CPSF4, CPT2, CRACD, CRACDL, CRB2, CREM, CRISPLD2, CRLF1, CROCC, CRYGS, CRYL1, CS, CSAD, CSF2RA, CSTF2, CTHRC1, CTNNBL1, CTNS, CTSE, CTU2, CUEDC2, CXCR1, CYB5D2, CYBRD1, CYCS, CYP11A1, CYP20A1, CYP24A1, CYP27C1, CYP2R1, CYP3A5, CYP4V2, CYP7B1, CYTH4, CYTL1, CYYR1, DAAM2, DACT1, DBH, DBN1, DCAF11, DCAF15, DCHS2, DCK, DCTD, DDAH1, DDO, DDX18, DDX20, DDX21, DDX24, DDX27, DDX49, DDX54, DECR2, DEF8, DEGS1, DENND2A, DEPDC7, DERA, DERL2, DEXI, DGKK, DHFR, DHODH, DHRS11, DHRS3, DHX33, DHX37, DIMT1, DIO2, DIPK1A, DISP2, DKK3, DLAT, DLEC1, DLG2, DLX6, DMAC2, DMAP1, DMBT1, DMC1, DMRTA2, DNAAF10, DNAAF2, DNAAF5, DNAAF6, DNAH1, DNAH17, DNAJB1, DNAJB11, DNAJC19, DNAJC27, DNER, DNLZ, DOHH, DOK2, DOK3, DOLPP1, DONSON, DPH1, DPH2, DPH6, DPT, DPY30, DQX1, DRAM1, DRC7, DSEL, DSP, DTL, DTWD1, DUS2, DUSP21, DUSP4, DUSP6, DUT, DYNC1I1, DYNLL1, DYNLL2, DYNLT1, DZIP1L, E2F1, E2F2, E2F7, ECHDC2, ECHDC3, EDN2, EDNRA, EEF1AKMT1, EEF2KMT, EFCAB11, EGFR, EHBP1L1, EIF2B1, EIF2B2, EIF2B3, EIF2B4, EIF3J, EIF4G1, EIF4G2, EIF5, EIF6, EIPR1, ELAPOR2, ELAVL2, ELFN1, ELK3, ELMOD1, ELMOD2, ELOF1, ELP4, ELP6, EMC6, EME1, EMG1, EMILIN1, EMILIN2, EML3, EML4, EML5, EMP1, EMX2, EN1, ENG, ENGASE, ENHO, ENKUR, ENOX2, ENPP1, ENTPD7, ENTR1, ENTREP1, EOGT, EPB41L4A, EPHA2, EPHA3, EPHA6, EPM2A, EPN3, ERBB2, ERCC6L, ERICH5, ERLIN1, ERP29, ESCO2, ETFA, ETV1, ETV4, ETV5, EVA1B, EXO1, EXOC3L1, EXOC3L4, EXOSC2, EXOSC7, EXPH5, EYS, F2RL2, F8A3, FAAP24, FABP7, FADD, FAHD1, FAM131A, FAM131B, FAM13C, FAM181B, FAM184A, FAM221A, FAM3D, FAM43A, FAM78A, FANCA, FANCB, FANCC, FANCD2, FANCF, FANCG, FARSB, FASTK, FAT3, FBF1, FBL, FBLIM1, FBN2, FBXL12, FBXL7, FBXO40, FBXO41, FBXO42, FCF1, FDPS, FEN1, FERMT1, FIBIN, FIGN, FIGNL1, FJX1, FKBP11, FKBP4, FLRT1, FLT4, FMO3, FNDC10, FNDC4, FNTB, FOXD1, FOXI2, FOXI3, FOXL1, FOXL2, FOXN4, FOXRED1, FREM1, FRMD1, FRMPD1, FRMPD2, FSCN1, FTSJ1, FTSJ3, FUNDC1, FUS, FYB2, FZD3, FZD7, FZD8, G3BP1, G6PC1, GABRA2, GAD2, GADD45B, GADD45GIP1, GADL1, GALNT12, GALNT17, GALNT7, GAMT, GANAB, GART, GAS2L2, GAS6, GATA3, GBX2, GCK, GCNA, GCSH, GDF15, GDF6, GEMIN2, GEMIN6, GEMIN7, GEMIN8, GFAP, GFER, GFM2, GGCT, GGPS1, GGT5, GHSR, GIN1, GINS1, GINS2, GINS3, GIT1, GJA9, GK2, GLCE, GLE1, GLIPR1, GLMN, GLOD4, GLRA1, GLRX2, GLT8D2, GMNN, GMPR2, GNA14, GNAZ, GNB1L, GNB3, GNG13, GNG4, GNL3, GNMT, GNPDA2, GOT2, GPAT2, GPATCH11, GPN2, GPR119, GPR132, GPR142, GPR153, GPR157, GPR158, GPR161, GPR22, GPR27, GPR62, GPR83, GPR85, GPRIN1, GPRIN2, GPRIN3, GPS2, GPX3, GPX7, GREB1L, GREM2, GRHPR, GRID2, GRIN2B, GRPEL1, GSC, GSDMA, GSG1, GSR, GSS, GSTA2, GSTK1, GSTZ1, GTF2A2, GTF2E2, GTF2F2, GTF2H4, GTF3A, GTF3C2, GTF3C5, GTF3C6, GTPBP3, GTSF1, GUCY2C, GZMM, H2AX, H2AZ1, H2AZ2, H3C13, HAPLN2, HARS2, HAS2, HAT1, HAUS1, HAUS8, HBEGF, HCCS, HCLS1, HCN1, HCN4, HDDC2, HDHD2, HEATR1, HEATR3, HELLS, HEXD, HEXIM1, HHEX, HINT2, HLA-DMA, HLX, HMGA1, HMGA2, HMGCS2, HMOX1, HMX1, HMX3, HNRNPAB, HNRNPM, HNRNPUL1, HOGA1, HORMAD1, HOXA1, HOXB3, HOXC12, HPF1, HPS6, HPSE2, HS1BP3, HS6ST3, HSD11B1L, HSD11B2, HSD17B10, HSDL2, HSF4, HSP90AA1, HSP90AB1, HSPA12A, HSPA14, HSPA4L, HSPA8, HSPB1, HSPB7, HSPB8, HSPBAP1, HSPD1, HSPE1, HSPH1, HTR1B, HTR1D, HTR2C, HTR4, HTR6, HUNK, HUS1, HYAL2, HYAL3, HYKK, HYOU1, IAH1, IBA57, ICOS, ICOSLG, ID1, ID2, ID4, IDNK, IFITM5, IFT38, IFT43, IGBP1, IGDCC3, IGF2BP1, IGFBP4, IGSF1, IHO1, IKBKE, IKBKG, IL11RA, IL15RA, IL16, IL17RE, IL18R1, IL1RAPL2, IL20RB, IL7, ILF2, ILKAP, IMMP1L, IMMT, IMP3, IMPDH2, ING3, INKA2, INO80B, INPP5D, INPP5J, INSC, INSIG2, INTS14, INTS5, IPCEF1, IPO13, IPO9, IQCH, IQSEC3, IRAG2, IRAK1BP1, IRF9, ISG20L2, ISYNA1, ITGA11, ITGA2, ITGA8, ITGB4, ITIH6, ITPA, JAGN1, JAK3, JAML, JMJD4, JMJD6, JPH3, JPT1, JUND, KANK4, KCNE5, KCNH7, KCNK12, KCNMB1, KCNMB4, KCNRG, KCNS1, KCTD1, KCTD10, KGD4, KHDRBS2, KIAA1210, KIAA1549L, KIAA1614, KIAA1755, KIF24, KIF25, KIF26A, KIF4B, KIFC1, KIRREL3, KLHDC8B, KLHL10, KLHL26, KLHL32, KLHL33, KLHL6, KMO, KPNA7, KPNB1, KRT23, KRT7, KTI12, KYAT1, L3MBTL1, L3MBTL2, LAMA2, LAMB1, LAMB3, LASP1, LAT2, LCMT1, LCMT2, LCP1, LCT, LCTL, LDHB, LGALSL, LHFPL4, LHX2, LHX4, LHX6, LHX8, LIFR, LIG1, LIMCH1, LIPT1, LIPT2, LLPH, LMBR1L, LMF1, LMF2, LMNB1, LMNB2, LMO1, LMO2, LMO4, LMOD1, LMX1A, LPAR5, LPXN, LRATD1, LRFN1, LRFN5, LRIG3, LRP2BP, LRP8, LRR1, LRRC10B, LRRC14, LRRC20, LRRC31, LRRC32, LRRC40, LRRC43, LRRC70, LRRC75B, LRRN1, LRRTM3, LRRTM4, LSG1, LSM1, LSM4, LSM6, LSM8, LUM, LYAR, LYPD1, LYPD6, LYPLAL1, LYRM2, LYSMD1, LZTS1, MAB21L1, MAB21L2, MACROH2A1, MACROH2A2, MAGOH, MALL, MAMDC2, MANBAL, MANEAL, MAP10, MAP2K2, MAP2K4, MAP2K6, MAP3K15, MAP3K6, MAP3K7CL, MAP6D1, MAP7, MAPK8IP1, MAST3, MATN2, MATR3, MBD3, MCAT, MCM10, MCM2, MCM3, MCM4, MCM5, MCM6, MCM9, MCOLN3, MCTP2, MCUB, MDGA2, MDH2, ME3, MEA1, MED27, MED29, MED6, MELTF, MEMO1, MEOX2, METAP1D, METTL13, METTL18, METTL23, METTL25, METTL25B, METTL27, MFSD2A, MGARP, MGAT2, MGME1, MICOS13, MIEF2, MIF, MINDY4, MIOX, MIPEP, MIPOL1, MIS12, MLEC, MLLT11, MLXIPL, MMP1, MMP10, MMP28, MMS19, MMS22L, MN1, MND1, MNX1, MOBP, MOCOS, MOCS2, MOCS3, MOGAT1, MOGS, MPG, MPI, MPLKIP, MREG, MRM3, MRPL10, MRPL12, MRPL14, MRPL18, MRPL19, MRPL2, MRPL20, MRPL22, MRPL23, MRPL27, MRPL28, MRPL34, MRPL35, MRPL36, MRPL41, MRPL43, MRPL46, MRPL47, MRPL50, MRPL51, MRPL54, MRPL55, MRPS10, MRPS11, MRPS14, MRPS18A, MRPS21, MRPS22, MRPS34, MRPS35, MRPS9, MSLN, MSMB, MSRA, MTA2, MTA3, MTBP, MTCH2, MTERF3, MTERF4, MTFP1, MTG2, MTHFD1L, MTHFS, MTIF3, MTLN, MTRES1, MTRR, MUC1, MUC4, MUTYH, MXD3, MYB, MYBBP1A, MYBPC3, MYCN, MYG1, MYL9, MYO15A, MYO19, MYOCD, MYOD1, MYOM1, MYOM3, MYOZ3, MYT1L, MZT2B, NAA40, NAB2, NABP1, NAE1, NALCN, NALF2, NASP, NAT10, NBN, NCAM1, NCAPH, NCAPH2, NCBP1, NCBP2, NCF2, NCF4, NCOA5, NDC1, NDP, NDUFA11, NDUFA5, NDUFA6, NDUFA7, NDUFA8, NDUFAB1, NDUFAF3, NDUFAF8, NDUFB4, NDUFB6, NDUFB9, NDUFS6, NDUFS7, NEB, NEFL, NEK11, NEMP1, NETO2, NEU2, NEURL1, NEURL2, NFKBIB, NGEF, NHERF4, NHLRC1, NHP2, NICOL1, NIF3L1, NIFK, NINL, NIP7, NKAIN1, NKAIN2, NKRF, NKX6-1, NLGN4Y, NLRP3, NME6, NME8, NMI, NMNAT1, NMNAT2, NMRK2, NMT1, NOC2L, NOC4L, NOL12, NOL6, NOL7, NOLC1, NOM1, NONO, NOP16, NOP2, NOP56, NOX3, NPEPL1, NPM3, NPRL2, NPY, NR2C2AP, NR2F6, NRG1, NRG4, NRN1L, NRP1, NSDHL, NSG1, NSMCE3, NSUN2, NT5C3B, NT5DC4, NT5E, NT5M, NTM, NTMT2, NTN1, NTNG2, NUAK2, NUBP2, NUDT1, NUDT16L1, NUDT21, NUDT7, NUP160, NUP210L, NUP35, NUP37, NUP43, NUP93, NUTF2, NXF1, NXT2, OARD1, ODR4, OGFOD1, OGG1, OLFM3, OMA1, ORC1, ORC5, ORC6, OSGEPL1, OSR2, OST4, OSTN, OTOF, OTUB1, OTUD4, OTUD6A, OTULINL, OXSM, OXTR, PA2G4, PABPN1L, PADI2, PAK1, PAMR1, PANX2, PANX3, PAOX, PARM1, PARN, PARP1, PARP9, PARS2, PATL2, PATZ1, PCBD1, PCBP2, PCDH9, PCNA, PCNX2, PCSK7, PDE12, PDE9A, PDGFRA, PDIA2, PDRG1, PDSS2, PDZRN3, PEBP1, PELO, PENK, PEX10, PFDN2, PFDN5, PFKM, PGAM1, PGAM5, PGBD5, PGC, PGD, PGK2, PHACTR3, PHB1, PHC2, PHETA1, PHKB, PHLDA1, PHLDA2, PHLDA3, PHLDB1, PHPT1, PHTF1, PHYH, PHYKPL, PID1, PIERCE1, PIGBOS1, PIGH, PIGM, PIGO, PIGW, PIN4, PITRM1, PKDREJ, PKIA, PKMYT1, PKP2, PLA2G2A, PLA2G2E, PLAAT1, PLB1, PLCB1, PLCB4, PLCD4, PLD5, PLD6, PLEK, PLEKHG3, PLIN3, PLK2, PLPP4, PLPP5, PLPP7, PLPPR4, PLXNA2, PM20D2, PMFBP1, PMPCB, PNO1, PNPO, POC1B, PODXL, POLA1, POLA2, POLD1, POLD2, POLE, POLE2, POLE3, POLE4, POLR1A, POLR1B, POLR2I, POLR2L, POLR3B, POLR3GL, POLR3K, POM121C, POMK, POP1, POP5, POSTN, POU3F4, PPAT, PPCS, PPEF1, PPEF2, PPIA, PPID, PPIL1, PPM1G, PPM1M, PPOX, PPP1R17, PPP1R1C, PPP4R2, PPRC1, PRADC1, PRDM11, PREB, PREP, PRICKLE1, PRIM1, PRIM2, PRKAR2A, PRKCB, PRKCE, PRKN, PRMT3, PRMT5, PROB1, PRPF19, PRPF38A, PRPH, PRR11, PRR5, PRR7, PRRT1B, PRSS12, PRTFDC1, PRTG, PRUNE1, PRUNE2, PRXL2C, PSD, PSIP1, PSMA5, PSMA7, PSMB2, PSMB3, PSMB4, PSMB5, PSMC3IP, PSMC5, PSMD1, PSMD11, PSMD12, PSMD14, PSMD3, PSMD4, PSMD6, PSME3, PSMF1, PSMG1, PSMG3, PSPC1, PSRC1, PSTPIP1, PTBP1, PTCHD1, PTER, PTGER3, PTGES, PTGES3, PTGFR, PTGR2, PTMS, PTP4A2, PTPMT1, PTPRN2, PTPRQ, PTRH2, PTRHD1, PTTG2, PTX3, PUS1, PUS3, PXMP4, PYCR1, PYCR3, PYGO1, PYGO2, PYM1, PYROXD1, QNG1, QTGAL, QTRT2, RAB11FIP3, RAB19, RAB25, RAB33A, RAB44, RABIF, RAD18, RAD23A, RAD51, RAD51AP1, RAD54L, RALGPS2, RAMP3, RAN, RANBP1, RAP1GAP, RAP1GDS1, RAPGEFL1, RARRES1, RASD2, RASGEF1C, RBBP7, RBFA, RBIS, RBL1, RBM12, RBM12B, RBM19, RBM24, RBM8A, RBPMS, RCC1, RCC1L, RCCD1, RCHY1, RDH11, RDH14, RDH5, REEP1, REG4, RELT, RERGL, REX1BD, RFC2, RFC3, RFLNA, RFX5, RFXANK, RFXAP, RGL1, RGS10, RGS20, RGS7, RGS8, RHBG, RHCG, RHOBTB2, RHOT2, RIC3, RIC8B, RIF1, RIMS4, RIOX1, RITA1, RLIG1, RMI1, RMND1, RNF122, RNF182, RNF207, RNF7, RNGTT, RNLS, ROGDI, ROMO1, RPA2, RPL36, RPP38, RPS29, RPS6KA2, RPUSD3, RRM1, RRM2, RRP12, RRP15, RRP8, RRP9, RRS1, RSL1D1, RSPH9, RTN1, RTN4IP1, RWDD1, RWDD2B, RWDD3, RXRG, RXYLT1, SACK1H, SALL4, SAMD11, SAMD15, SAMD7, SAP30, SARDH, SARNP, SARS2, SATB1, SAYSD1, SCEL, SCFD2, SCML2, SCNM1, SCO2, SCOC, SDAD1, SDF2, SDHAF4, SEC11A, SEC14L5, SEC16B, SEC61G, SELENOH, SENP8, SEPSECS, SEPTIN8, SERINC4, SERP1, SERPINF2, SETD6, SFR1, SFRP1, SFRP2, SFT2D3, SFXN2, SGCG, SGK1, SGTA, SH2D5, SH3BGRL2, SH3GL3, SH3YL1, SHC4, SHISA2, SHISAL1, SHLD2, SHMT1, SHQ1, SIKE1, SIMC1, SIRT1, SKA1, SKA3, SLA, SLBP, SLC12A3, SLC12A8, SLC18B1, SLC20A1, SLC23A3, SLC25A15, SLC25A17, SLC25A20, SLC25A21, SLC25A26, SLC25A37, SLC25A39, SLC26A1, SLC26A2, SLC26A7, SLC27A2, SLC2A10, SLC2A11, SLC2A12, SLC35A1, SLC35A4, SLC35B4, SLC35D3, SLC35E3, SLC35F1, SLC35F2, SLC36A4, SLC39A3, SLC39A5, SLC39A8, SLC40A1, SLC43A3, SLC49A4, SLC4A11, SLC4A2, SLC5A6, SLC61A1, SLC66A3, SLC67A1, SLC67A2, SLC6A12, SLC6A13, SLC6A4, SLC6A9, SLC75A1, SLC7A3, SLC7A4, SLC7A7, SLC8A1, SLC8A3, SLC9A3, SLC9A9, SLCO3A1, SLCO5A1, SLIRP, SMAD1, SMAD6, SMAD9, SMARCA5, SMCO4, SMDT1, SMG8, SMIM12, SMIM18, SMIM20, SMOC1, SMOC2, SMPD3, SMTN, SMUG1, SMYD2, SNAI1, SNAPC3, SNAPIN, SNCG, SNRNP25, SNRNP27, SNRNP40, SNRNP48, SNRPB2, SNRPD1, SNRPD2, SNRPE, SNRPF, SNRPN, SNTA1, SNU13, SNX20, SNX21, SOCS1, SOD2, SORBS2, SOX5, SOX8, SPATA13, SPATA17, SPATA2L, SPDYA, SPECC1, SPINK2, SPNS3, SPR, SPRED1, SPRY4, SRA1, SRF, SRL, SRM, SRP14, SRPX2, SRSF3, SRSF7, SRXN1, SSB, SSBP4, ST6GAL2, STAB1, STAR, STBD1, STEAP1, STEAP2, STEAP4, STING1, STIP1, STK17A, STK39, STOM, STOML2, STRBP, STRIP1, STUB1, STX11, STXBP3, SUCLG2, SUDS3, SULT6B1, SVOP, SYCE2, SYCN, SYNGR2, SYNPO2, SYP, SYPL2, SYT13, TAAR1, TADA2A, TADA3, TAF13, TAF15, TAF1C, TAF4B, TAF5L, TAFA1, TAFA5, TAP2, TAPBPL, TARBP2, TARS2, TAS1R3, TASP1, TBC1D9, TBCB, TBCCD1, TBCE, TBKBP1, TBX15, TBXAS1, TCF24, TCFL5, TCOF1, TCP1, TCP11, TDP1, TDRKH, TDRP, TEKT1, TEKT5, TENT5A, TENT5B, TESC, TEX10, TEX30, TFAP2A, TFDP2, TFDP3, TFRC, TGFB1, TGFBI, THAP1, THAP12, THBS1, THNSL1, THOC3, THOC5, THOP1, THUMPD1, TICAM1, TIGD5, TIMCC, TIMELESS, TIMM10, TIMM10B, TIMM13, TIMM22, TIMM8A, TIMMDC1, TIPE3, TK1, TKFC, TLCD3A, TLCD4, TLN2, TLR3, TLR7, TMA16, TMCO4, TMED5, TMEFF1, TMEM115, TMEM126A, TMEM127, TMEM130, TMEM132C, TMEM132E, TMEM141, TMEM14C, TMEM150B, TMEM158, TMEM161A, TMEM17, TMEM170B, TMEM177, TMEM184A, TMEM200A, TMEM209, TMEM214, TMEM218, TMEM220, TMEM223, TMEM229B, TMEM240, TMEM26, TMEM260, TMEM267, TMEM47, TMEM62, TMEM68, TMEM80, TMPRSS9, TMT1A, TMUB1, TNFRSF11B, TNFRSF14, TNFRSF18, TNFRSF1A, TNFRSF1B, TNFRSF8, TNIP3, TNS4, TOE1, TOMM34, TOMM5, TOMM6, TOR1A, TOR3A, TOX3, TP53, TP53RK, TPBG, TPGS1, TPH2, TPI1, TPM1, TPM4, TPRKB, TRABD, TRABD2B, TRAF3IP2, TRAIP, TRERF1, TRH, TRHDE, TRIAP1, TRIM3, TRIM36, TRIM50, TRIM54, TRIM58, TRIM66, TRIP13, TRIQK, TRIT1, TRMT2B, TRMT5, TRMT9B, TRPA1, TRPC6, TRPM2, TRPM6, TRPV3, TRRAP, TSHZ3, TSR1, TSR3, TSSK3, TTC27, TTC33, TTLL6, TTYH3, TUBA1A, TUBB2A, TUBB2B, TUBB3, TUBB6, TULP1, TXNDC11, TXNDC17, TXNL4A, TYMS, TYSND1, TYW2, UBB, UBE2I, UBE2L3, UBE2L6, UBE2N, UBE2V1, UBE3B, UBE3D, UBTD1, UBTF, UCHL1, UCHL3, UFC1, UFSP2, UGT1A1, UHRF1, UNC13C, UNC45A, UNC80, UNG, UPP2, UQCC1, UQCC3, UQCC6, UQCR10, UQCRB, URB1, URB2, UROD, USB1, USP14, USP28, USP46, UTP11, UTP20, UTP4, VAMP2, VASH2, VASP, VBP1, VCP, VDAC3, VEPH1, VIL1, VIP, VIPAS39, VIPR2, VMA12, VNN2, VPS13B, VPS16, VPS35, VPS37C, VPS51, VPS72, VRK1, VSIG8, VSNL1, VSTM2A, VTA1, VWA5B1, VWC2L, VWF, WASF1, WBP1, WDCP, WDHD1, WDR12, WDR18, WDR24, WDR27, WDR36, WDR54, WDR5B, WDR73, WDR76, WDR86, WNT3, WNT5B, WSCD1, XK, XNDC1N, XRCC2, XRCC3, XRCC6, YRDC, YTHDF2, YWHAH, ZBED1, ZBTB25, ZBTB35, ZBTB38, ZC2HC1C, ZC3H10, ZC3H14, ZC3H7B, ZC3HC1, ZDHHC13, ZDHHC16, ZDHHC4, ZFAND2A, ZFP64, ZFP92, ZFPM2, ZFYVE19, ZMYND19, ZNF341, ZNF365, ZNF513, ZNF692, ZNF71, ZNF746, ZNF800, ZNHIT3, ZNRD2, ZP3, ZSWIM1, ZZZ3

Column: jf4c06867_si_001.xlsx-ICP2_DEGs-up_TF-208
Genes (189): AEBP2, AFF2, AFF4, AHRR, AR, ARID2, ARID3B, ARID4A, ARID4B, ASAP1, ASAP2, ASCL2, ASCL3, ATAD2B, ATF3, BACH1, BARX2, BATF, BATF3, BAZ2B, BCL11A, BCL6, BHLHE40, BHLHE41, CCDC160, CDIPT, CEBPA, CHRNA4, CREB5, CREBRF, CREBZF, CUX1, DACH1, E4F1, EBF3, ELF3, ELK4, EN2, EPAS1, ERG, ESR1, ESR2, ESRRG, ETS1, ETS2, FERD3L, FEZF2, FOXJ3, FOXO3, FOXO6, FOXP2, GATA2, GJA5, GJA8, GLI1, GLIS1, GRHL1, GZF1, HBP1, HES4, HEY1, HIF1A, HIVEP1, HIVEP3, HOXA3, HOXB1, HOXB2, HOXD11, IQSEC1, IRF2, IRF5, IRF8, JARID2, JAZF1, KAT6A, KAT8, KDELR3, KLF12, KLF13, KLF15, KLF4, KLF9, KMT2C, KMT2E, LCORL, LIN28A, MAFB, MAFG, MBD5, MBTD1, MEF2A, MEF2C, MEF2D, MEIS1, MITF, MSC, MYSM1, NCOA1, NCOA2, NCOR1, NDEL1, NEUROD4, NEUROD6, NFATC2, NFX1, NPAS3, NR1D1, NR1D2, NR3C1, NR4A1, NR4A2, NR4A3, NR5A2, NR6A1, NRF1, NSD2, ONECUT1, OVOL3, PABPC1, PAX2, PCCA, PHRF1, PIAS1, PIAS2, PITX3, PLAG1, POU2F1, POU6F1, PPARD, PPARG, PRDM1, PRDM5, PROX2, PURA, RBPJ, REL, RFX3, RREB1, SALL1, SIM2, SIX5, SMARCA1, SNX29, SOX10, SOX6, SOX7, SP1, SP3, SPI1, SPTBN1, ST18, STAT4, TBX18, TBX19, TBX22, TBX3, TBXT, TCF4, TCF7, TCF7L2, TEAD3, TEF, TFAP2C, TFAP2E, TFCP2L1, TMF1, TOX, TOX2, TRAF6, TSC22D1, TSC22D4, UROC1, USF3, YBX3, ZBTB20, ZBTB21, ZBTB32, ZBTB34, ZBTB37, ZBTB41, ZBTB44, ZBTB49, ZC2HC1B, ZEB1, ZFHX4, ZFP36L1, ZNF280D, ZNF292, ZNF423

Column: jf4c06867_si_001.xlsx-ICP2_DEGs-down_TF-141
Genes (126): ALX4, ASCL4, ATOH8, ATP5MC1, ATP5MC3, BHLHA15, CARHSP1, CEBPB, CERS6, CHRNA1, CHRNA6, CREM, DLX6, DMRTA2, DNAJB11, E2F1, E2F2, E2F7, ELK3, EML3, EML4, EMX2, EN1, ETV1, ETV4, ETV5, FOXD1, FOXI2, FOXI3, FOXL1, FOXL2, FOXN4, GATA3, GBX2, GSC, GTF3A, HHEX, HLX, HMX1, HMX3, HNRNPM, HOXA1, HOXB3, HOXC12, HSF4, ID1, ID2, ID4, ILKAP, IRF9, JUND, L3MBTL1, L3MBTL2, LHX2, LHX4, LHX6, LHX8, LMX1A, MBD3, MEOX2, MLXIPL, MNX1, MTA2, MTA3, MYB, MYCN, MYOD1, MYT1L, NKRF, NKX6-1, NR2F6, OSR2, PARP1, PATZ1, PHC2, POU3F4, PRDM11, PREB, RABIF, RFX5, RFXANK, RXRG, SALL4, SAMD11, SATB1, SLC6A13, SMAD1, SMAD6, SMAD9, SMARCA5, SNAI1, SNRPE, SOX5, SOX8, SRF, TADA2A, TBX15, TCF24, TCFL5, TFAP2A, TFDP2, TFDP3, THAP1, THAP12, TIMELESS, TOX3, TP53, TRERF1, TSHZ3, TULP1, UBTF, WDHD1, WDR18, ZBED1, ZBTB25, ZBTB35, ZBTB38, ZFP64, ZFP92, ZFPM2, ZNF341, ZNF513, ZNF692, ZNF71, ZNF800, ZZZ3

Column: jf4c06867_si_001.xlsx-overlap_DEGs-Unnamed_1
Genes (330): AASS, ABCA9, ABHD3, ABI3BP, ACACA, ACOX1, ACSBG1, ADAMDEC1, ADAMTS17, ADCK5, ADGRB1, ADGRG2, ADTRP, AKAP13, ALDH6A1, ALDOB, AMER2, ANK3, ANO6, ANOS1, ARHGAP20, ASB2, ATAD2B, ATCAY, ATP2C2, ATRN, AXDND1, BLTP1, BMPR1B, BSN, C11orf16, C4A, C5AR1, C6orf132, CALHM4, CAPN6, CASS4, CBX7, CCDC39, CCDC57, CCDC9B, CCL1, CCR4, CD244, CD247, CD28, CD83, CD86, CERS1, CFAP251, CFAP263, CFAP57, CFH, CHODL, CIDEA, CLMN, CNTN1, COL20A1, COL26A1, COL28A1, COL4A3, COL4A4, COL6A6, CPQ, CRAMP1, CREBRF, CRYBG2, CSF1R, CSTA, CX3CR1, CYBB, CYFIP2, CYP2D6, CYP51A1, CYSLTR1, CYTH3, DCLK1, DDX60, DKK2, DNAH3, DNAH5, DNAJB13, DNASE2B, DOCK11, DOCK4, DOP1B, EDIL3, EHBP1, EML6, ENPP2, EPB41L3, EPB41L4B, EPX, ERICH3, ESR1, ESRP2, ESRRG, EVI2B, EVPL, EYA4, FASLG, FAXDC2, FBLN2, FBXO32, FDFT1, FER1L6, FGFR3, FHAD1, FHIP1A, FHL1, FRMPD3, FUCA2, FYB1, FZD5, GABRR3, GALNT15, GALNT3, GALNT6, GCNT4, GDF9, GGT7, GNS, GPNMB, GPR141, GPR65, GPRC5A, GPT2, GRAP2, GREM1, GRIK1, GRM8, GZMA, GZMK, HAVCR1, HEATR5A, HMCN1, HMGCR, HMGCS1, HSD17B7, HSPA2, HYCC2, HYDIN, IFIT5, IGFALS, IGSF9B, IL12B, IL21R, IL22RA2, IL2RA, INSIG1, IP6K3, ISLR2, ITGB2, ITGBL1, KCNH1, KCNT2, KIAA0232, KIF21B, KIF9, KMT2C, LACTBL1, LAPTM5, LCP2, LECT2, LGALS8, LGMN, LIPE, LOC102724197, LPIN1, LRGUK, LRP1, LRP4, LRP5, LY75, LY96, LYG2, LYZ, LZTS3, MANBA, MAP1A, MATN4, MCF2L, MED13L, MEIG1, MFAP5, MINAR1, MOG, MPEG1, MRC2, MSMO1, MTUS2, MYO1D, MYO5C, NADK, NBEAL2, NDRG1, NEK10, NIM1K, NPPA, NR1D2, NR4A3, NRIP2, NXPH2, OBSCN, OGN, OMG, OVOL3, PCMTD1, PCMTD2, PCSK2, PCYT1B, PDCD1LG2, PDE3B, PER2, PER3, PKD1, PKD2L1, PKD2L2, PLA2G4F, PLEKHA6, PLEKHD1, PLET1, PLG, PLXDC1, PLXNB2, PPARG, PPM1L, PPP2CA, PRIMA1, PRMT2IP, PROC, PRODH2, PROKR1, PRR33, PSAP, PSD3, PTGFRN, PTPN6, PTPRC, QRFPR, RAB17, RAB39A, RASSF5, RBFOX1, RNF213, RNF43, RP1, RSAD2, RSRP1, SACK1F, SALL1, SC5D, SCD, SCIN, SCRN1, SCUBE2, SDK2, SECISBP2L, SEMA3E, SENP7, SERPINB1, SGCD, SH2D1A, SHANK2, SIK2, SIPA1L2, SKI, SLA2, SLAMF1, SLC15A2, SLC1A1, SLC24A2, SLC24A4, SLC2A9, SLC45A1, SLC45A4, SLC5A9, SNTB1, SPATA1, SPI1, SPTBN1, SRPX, SRRM4, STAP1, STAT4, SVOPL, SYNGR3, SYTL1, TASL, TCF7, TEC, TECPR1, TENT5C, TF, TFCP2L1, TGM3, THSD7A, TIAM1, TIMD4, TIMP4, TLCD3B, TLR4, TM4SF19, TMC5, TMEM116, TMEM243, TMEM86A, TNFRSF25, TNFSF13B, TOPAZ1, TOX, TRAT1, TRPV6, TUBA3E, UBASH3A, USF3, USP25, USP6, UTRN, VAV3, WASF3, WBP2, WIPF3, WNT4, WNT8B, XCR1, XDH, ZFHX4, ZFYVE26, ZNF185

Column: jf4c06867_si_001.xlsx-overlap_DEGs-Unnamed_2
Genes (267): ACTA2, ACTG2, ADAM8, ADAMTS14, AIMP2, AK5, ALYREF, ANKLE1, ATAD3B, ATOH8, ATP7B, AVPI1, B4GALNT4, BCL2L15, BIRC5, BLM, BRIX1, C1QBP, C1orf53, CAPN14, CBX5, CCDC137, CCNB1, CCNE2, CDC6, CDC7, CDCA3, CDCA7, CDK1, CDK2, CDK2AP2, CDKN3, CDT1, CEBPB, CELA3B, CENPA, CENPH, CENPK, CENPO, CENPP, CENPS, CENPW, CHADL, CHEK1, CHTF8, CIP2A, CKS1B, CLBA1, CLEC3A, CPAP, CPSF1, CPSF4, CRB2, CYCS, CYP24A1, CYP27C1, CYYR1, DCK, DCTD, DEPDC7, DHFR, DKK3, DLX6, DONSON, DUSP4, DUT, E2F2, E2F7, EDN2, ELOF1, EME1, EMG1, EMILIN1, ENGASE, EPHA2, ERCC6L, ETV4, EXO1, F8A3, FAM43A, FANCA, FANCC, FANCD2, FANCF, FANCG, FAT3, FBL, FEN1, FOXI2, FOXL1, FOXL2, FSCN1, GAMT, GBX2, GCNA, GDF6, GEMIN7, GFAP, GINS1, GINS2, GNA14, GNG4, GPR142, GPR158, GPR85, GPRIN1, GTPBP3, H2AZ1, H2AZ2, H3C13, HAUS1, HELLS, HINT2, HMX3, HOXA1, HSP90AB1, HSPB1, HTR1B, ID4, IGF2BP1, IMP3, IRAK1BP1, ITGA8, ITPA, KCNK12, KCNMB1, KIF4B, KIFC1, KLHDC8B, KRT23, KRT7, LHX2, LIG1, LMNB2, LMOD1, LRRC20, LRRN1, LYAR, MAB21L2, MALL, MCM2, MCM3, MCM4, MCM5, METTL18, MIS12, MLLT11, MRPL12, MRPL50, MRPL55, MTBP, MXD3, MYG1, MYL9, MYOCD, NASP, NCAPH, NCAPH2, NDC1, NDP, NEFL, NHP2, NIP7, NKAIN1, NKX6-1, NMNAT2, NMRK2, NOP16, NOP56, NPM3, NT5DC4, NTM, NUDT1, NUDT16L1, NUP35, OSTN, PA2G4, PANX2, PDE12, PHLDA2, PIGBOS1, PKMYT1, PLB1, POLA2, POLD1, POLE, POP5, POU3F4, PPIA, PPIL1, PPP1R1C, PRIM1, PRIM2, PRPH, PRR11, PRR7, PSMC3IP, PSRC1, PTRHD1, PTTG2, PTX3, RAD18, RAD51, RAD54L, RBM8A, RBPMS, RCC1, RELT, RFC2, RFC3, RGS8, RNF207, RPL36, RPS29, RPUSD3, RRM1, RRM2, RRP8, RRS1, SAP30, SELENOH, SFR1, SKA3, SLBP, SLC35F1, SLC35F2, SMIM18, SNRNP40, SNRPD1, SNRPE, SNRPF, SNRPN, SOX8, SPATA17, SRL, SYP, SYPL2, SYT13, TCP11, TDP1, THOC3, TIMCC, TIMM10, TIMM13, TIMM8A, TK1, TNFRSF14, TOMM5, TP53, TPM1, TPM4, TRAIP, TRIP13, TUBB2A, TUBB2B, TUBB3, TULP1, TYMS, UHRF1, UTP4, VASH2, VASP, VEPH1, VIP, VNN2, WDR76, XNDC1N

Column: jf4c06867_si_001.xlsx-ATAC-all_genes
Genes (878): AASS, AATF, ABCB1, ABCB5, ABI2, ABTB3, ACTR1A, ACTR3, ADAM22, ADAMTS5, ADARB1, ADARB2, ADGRA3, ADGRG2, ADGRL2, ADGRL3, AFAP1L1, AFG2A, AGBL2, AGFG1, AGMO, AHDC1, AIMP1, AKAP12, AKAP9, ALDH1A2, ALOX5, ALX4, AMIGO2, AMY2A, ANK2, ANKRD13B, ANKRD55, ANKS1B, ANTXR2, AOAH, APEH, APP, ARAP2, ARF5, ARHGAP10, ARHGAP12, ARHGAP15, ARHGAP28, ARHGAP33, ARHGAP35, ARHGAP36, ARHGAP5, ARHGEF4, ARHGEF9, ARPC2, ASB10, ASCC3, ASIC1, ASPNAT, ASXL1, ATG5, ATP23, ATP2C1, ATP8B2, AUTS2, B3GALT1, B4GALT6, BACE2, BAMBI, BAP1, BASP1, BAZ2A, BBX, BCL11B, BCOR, BCORL1, BDKRB2, BDNF, BEND4, BET1, BHLHE23, BLCAP, BMAL1, BMPR1A, BMPR2, BNIP3, BOD1L1, BOLA3, BOP1, BRF1, C10orf90, C11orf96, C1QL3, C1QL4, CAB39, CAB39L, CABIN1, CACNA1H, CACNA2D1, CACNB2, CADM3, CALD1, CALM2, CAMK2B, CAMK2D, CAMKV, CAPN6, CASP14, CBFA2T3, CBLB, CBLN2, CBR3, CCDC172, CCDC181, CCDC33, CCDC90B, CCM2, CCNY, CCR7, CCSER1, CD6, CDC7, CDCA7, CDH12, CDH13, CDH15, CDH2, CELF1, CELF2, CELF6, CELSR1, CFAP206, CFAP69, CHD2, CHD9, CHMP3, CHMP4B, CHRD, CHRM3, CHRNB2, CHST2, CHST3, CIDEC, CLASP1, CLCN2, CLDN12, CLDN22, CLVS2, CNOT2, CNTN5, COBLL1, COCH, COL12A1, COL25A1, COLEC11, COMMD3, COQ8A, CORIN, COXFA4, CPED1, CREB3L2, CREB5, CRELD1, CRHR2, CRIM1, CRIP2, CRISP2, CRMP1, CRYGN, CSNK1G2, CSRNP2, CTDSPL, CTNNB1, CTNND2, CUL1, CUL3, CUX1, CXCL12, CYP2U1, CYP8B1, CYRIA, DACH1, DACT1, DAG1, DCAF1, DCP1A, DCT, DCTN1, DGKB, DGKI, DHDH, DHX58, DIAPH2, DLC1, DLG5, DLGAP2, DLGAP4, DMAP1, DNAJA2, DNAJC3, DNER, DOCK1, DOCK9, DPY19L1, DRAXIN, DUSP16, DYNC1LI2, DYSF, EFCAB7, EFNB1, EGLN3, EGR4, ELAPOR2, ELOVL5, EML4, EN1, ENAH, ENTPD1, EPB41, EPB41L2, EPG5, EPHA3, EPHA4, ERG, ERI3, ESRRG, ETFA, ETS1, ETV1, ETV3, ETV6, EVC2, EVI5L, EWSR1, EXOC4, EYA1, F11R, F13A1, FABP3, FAM120C, FAM167B, FAM171A1, FAM171A2, FAM43B, FANCD2OS, FAT1, FBRSL1, FBXL3, FBXL5, FBXO21, FCN3, FEZ1, FGD5, FGF14, FGFBP3, FGFR4, FGFRL1, FGR, FHL5, FIGN, FILIP1, FOXJ1, FOXN3, FOXO6, FOXP1, FOXP2, FOXP4, FRMD7, FYN, GAB1, GABPA, GABRG1, GAL, GALNT11, GALNT18, GALT, GAREM2, GAS2L1, GATAD2B, GDF11, GDI1, GJC3, GJD4, GLB1, GNAS, GNAZ, GNB4, GNL2, GNPAT, GOLGB1, GPATCH2, GPATCH8, GPC2, GPC5, GPC6, GPR158, GPR37, GPR4, GPR61, GPR78, GRB10, GRID2, GRIK4, GRIP2, GRM3, GRM8, GSE1, GSPT2, GTF2B, HAS3, HCLS1, HDAC9, HEBP2, HEPACAM2, HIC1, HIVEP2, HMBOX1, HNMT, HS3ST5, HS6ST1, HSD17B12, HYAL3, IBTK, ICE1, ICMT, IDH3B, IGF2BP2, IGF2BP3, IGSF10, IHH, IKZF4, IL17RD, IL1RAP, INO80D, INPP5A, INSIG1, INSM2, INSYN2A, INTS9, IPCEF1, IQCM, IQSEC1, IRAK1BP1, IRF5, IRX5, ISM2, ITGA4, ITGA6, ITGA9, ITGB8, ITPR1, ITPR2, IVNS1ABP, IYD, JAKMIP1, JCAD, JMJD1C, KALRN, KATNAL1, KAZN, KCNAB1, KCNH1, KCNK13, KCTD1, KCTD12, KHDRBS2, KHDRBS3, KIAA0513, KIAA1217, KIAA1328, KIF15, KIF26A, KIFC2, KIRREL1, KLF3, KLF6, KLHL14, KLHL40, KMT2C, KMT2D, KTN1, L3MBTL2, LARP4B, LATS1, LATS2, LEMD3, LGALSL, LHX4, LIMK1, LMBRD1, LMO1, LMO2, LPXN, LRBA, LRFN5, LRRC1, LRRC72, LRRTM2, LSAMP, MAB21L1, MACC1, MAD1L1, MAMLD1, MAN1A1, MAOA, MAP3K20, MAP3K6, MAP3K7, MAP4, MAP6D1, MAPK12, MARK1, MCAM, MCF2L, MCRS1, MDFIC, MECOM, MED12L, MEOX2, MEX3A, MFRP, MGLL, MICAL1, MID1, MINAR1, MINDY3, MLF1, MLPH, MMP17, MMS22L, MNX1, MORN5, MPDZ, MPPED2, MRC1, MSL1, MSRB3, MSTN, MTHFD1L, MTMR9, MTPAP, MTUS1, MVK, MYH10, NACAD, NALF1, NAPRT, NAT8, NBAS, NBEAL2, NCAM2, NCAPG, NCKAP5, NCKAP5L, NCOA3, NCOR2, NDUFC2, NEBL, NECTIN1, NEK7, NEUROD2, NEUROG2, NEXMIF, NFIA, NFIC, NFKB1, NHERF2, NHSL3, NKAIN1, NKIRAS1, NKX6-1, NKX6-2, NLRC3, NMU, NOP56, NOX5, NPAS2, NPAS3, NPB, NPTX1, NPY, NR2E1, NR2F2, NR3C2, NRBP2, NRCAM, NRG1, NRXN3, NT5C1B, NT5DC2, NTRK3, NUCB2, NUCKS1, NUDC, NUP214, NUP37, NUS1, NXPH1, OSBPL10, OSBPL1A, OSBPL6, OTX1, OXNAD1, OXTR, PA2G4, PALLD, PALM2AKAP2, PARD3, PARD3B, PARP6, PASD1, PAXIP1, PBX1, PCBP4, PCCA, PCDH11X, PCDH17, PCDH19, PCDH9, PCDHGC5, PCSK9, PDCD10, PDE1B, PDE8A, PDGFD, PDHB, PDK3, PDK4, PDLIM5, PDSS1, PDZRN3, PERM1, PFKP, PGR, PHF21A, PHKB, PHTF2, PICALM, PID1, PIEZO2, PITX1, PKN2, PLA2G4A, PLAG1, PLCB1, PLCD3, PLCL1, PLCL2, PLD5, PLEKHA5, PLEKHA7, PLEKHG5, PLEKHM1, PLOD2, PLXDC2, PLXNA1, PLXNA4, PLXNB2, PNISR, POU3F4, POU6F2, PPM1B, PPM1E, PPM1L, PPP1R1A, PPP2R2A, PPP2R2B, PPP2R5A, PPP2R5C, PRG4, PRICKLE1, PRIM2, PRIMA1, PRKAB2, PRKAG2, PRKAR2A, PRKD1, PRKD3, PRKG2, PRKN, PRKX, PRL, PROB1, PROM1, PROS1, PRRC2C, PRRX1, PRTG, PRXL2C, PSD3, PSMB7, PSMD4, PTDSS2, PTEN, PTGER2, PTPN14, PTPN21, PTPRG, PTPRN2, PTPRS, PTRHD1, PUS10, PXDN, QKI, QPCTL, QRFP, QRICH2, R3HCC1L, RAB11FIP3, RAB30, RAD51B, RAD54L2, RADIL, RAI14, RAI2, RAP1GDS1, RAPGEF3, RASA3, RASD2, RASSF6, RASSF8, RBFOX2, RBM19, RBMS3, RDX, RELT, RHBDL1, RHEB, RHOU, RIPOR2, RNF207, RNF217, RORA, RORB, RPE65, RPRD1A, RPS6KA2, RPS6KA3, RPS6KA5, RSBN1L, RSPO1, RSU1, RTN4, RTTN, RUNX1T1, S1PR1, SAMD11, SAMD14, SASH1, SASH3, SATB1, SAXO1, SBNO1, SCARA5, SCFD1, SCRN2, SCX, SCYL2, SDC2, SDHAF1, SEC16A, SELENOO, SEMA3A, SEMA3F, SEPTIN12, SEPTIN4, SF3B5, SFMBT2, SFXN3, SGCZ, SH2B1, SH3BGRL, SH3BP5, SH3PXD2A, SHANK3, SHISA4, SHKBP1, SHOC2, SHOX, SHOX2, SKAP1, SKIDA1, SLC12A4, SLC12A5, SLC15A2, SLC25A13, SLC29A4, SLC31A1, SLC35B4, SLC35F3, SLC49A4, SLC4A7, SLC51A, SLC5A5, SLC7A10, SLC8A3, SLITRK6, SMAD6, SMARCD3, SMIM12, SMO, SMPX, SMUG1, SMURF1, SMURF2, SMYD3, SNAP91, SNTG2, SNX14, SNX19, SOCS5, SOD2, SORBS1, SORCS1, SORCS3, SOX14, SOX18, SOX5, SOX6, SP7, SPATA16, SPATA4, SPMIP3, SPON1, SPON2, SPRED1, SPRED2, SRBD1, SRC, SRCIN1, SRPK2, SSBP3, SSR1, ST6GAL1, ST6GAL2, ST6GALNAC5, ST7, STIM2, STOX2, STRADA, STS, STXBP6, SUSD3, SUSD4, SYNE3, SYT2, SYT7, SYTL5, TAB3, TAC3, TAF4B, TAFA4, TAL1, TAP1, TBC1D22A, TBKBP1, TBL1X, TBX18, TBX21, TCERG1L, TCF12, TCF3, TCF4, TCF7L1, TCF7L2, TEAD1, TEK, TENM2, TENM3, TERT, TES, TESPA1, TEX36, TFCP2L1, TGFBR2, TGFBR3, THRA, THRB, THSD7A, THSD7B, TIAM2, TIMELESS, TINAGL1, TLE3, TMEM115, TMEM132A, TMEM132B, TMEM135, TMEM163, TMEM168, TMEM200A, TMEM213, TMEM229B, TMEM98, TMTC2, TOGARAM1, TOX, TP63, TPBG, TPD52, TPM1, TRERF1, TRIL, TRIM2, TRIM25, TRIM54, TRIM8, TRIT1, TRPA1, TRPC4, TRPC6, TRPS1, TSHZ1, TSKU, TSPAN1, TSPAN14, TSPAN17, TTLL12, TTYH1, TWIST2, UAP1L1, UBAP1, UBE2E1, UBE2E2, UBE2J1, UBP1, UCKL1, UNC5A, UNC5C, UPF2, UROD, USP10, USP25, USP6, USP6NL, UXS1, VANGL2, VCAN, VGLL3, VGLL4, VOPP1, VPS51, VPS8, VRK1, VSNL1, WDR11, WDR86, WEE1, WIPF3, WNK2, WNK4, WNT2B, WNT3A, WNT8B, WNT9A, WSCD1, WWC2, XKR4, XKR8, YTHDF3, ZBED1, ZBTB32, ZBTB47, ZBTB7A, ZBTB7B, ZC2HC1A, ZC3H11D, ZDHHC8, ZEB1, ZFAND3, ZFHX4, ZFPM1, ZHX2, ZMIZ1, ZMYND11, ZNF385B, ZNF385D, ZNF516, ZNF541, ZNF609, ZNF644, ZNF800
